Paper: PMC6662892
Source: Rummagene, which extracts columns of genes from supplementary tables. Genes are given as human symbols even where the study used another organism, and not in the table's order.

Column: 41467_2019_11312_MOESM15_ESM.xlsx-Figure_S4a-Supplementary_Figure_4a
Caption: detected by each method are shown. Source data of c–e are provided in the **Source Data**  Source Data
Genes (9): ACTB, AGO1, AGO2, AGO3, AGO4, PIWIL1, PIWIL2, PIWIL3, PIWIL4
